Source: Rummagene, which extracts columns of genes from supplementary tables. Genes are given as human symbols even where the study used another organism, and not in the table's order.

Genes (39): NKG7 CCL5 SYK PTGER4 HEBP1 MMRN2 NFKB1 RBL2 NR1D1 PRKCA PSMB10 HLA-B CSF3R GIMAP6 PARP4 P2RY13 BIRC3 GPR160 MMD IRF1 TAPBPL HLA-E PSMB9 PFKFB2 CTNNB1 TLR4 JAK1 HLA-DPB1 PER2 NR5A1 CD27 STAT5A MERTK CRY1 TSC22D3 GPSM3 HLA-DRB1 DLG3 LLGL2
Column: fendo-16-1502117.nxml-Table_2-Gene

Paper: PMC11930824
